Paper: PMC5123312
Gene lists read by software from the paper's tables and supplementary files (Rummagene). Names were converted to human gene symbols, whatever the organism studied; row order is not kept.

Column: 13046_2016_Article_456.nxml--Altered_gene
Caption: In Table **1**  Genetic alterations that predict PARPi sensitivityBRCA2KU0058684 and KU0058948Olaparib (AZD2281)ATMATRFANC A/FCHK2BRCA1PALB2RAD51B/CRAD54ERCC1CtIPMRE11NBS1DSS1RPA1PTEN(KU0059436) OlaparibETS/ERGXRCC2/XRCC3CDK1CDK12olaparib(AZD-2281)CDK5PLK3PNKPSTK22CSTK36USP1USP11CCDC6
Genes (22): ATM ATR ATRX BRCA1 BRCA2 CCDC6 CDK1 CDK12 CDK5 CHEK2 ERCC1 MRE11 PALB2 PLK3 PNKP PTEN RPA1 SEM1 STK36 TSSK3 USP1 USP11
